Paper: PMC8738865
Gene lists read by software from the paper's tables and supplementary files (Rummagene). Names were converted to human gene symbols, whatever the organism studied; row order is not kept.

Column: bsr-42-bsr20211895.nxml--Gene_ID
Caption: between glioma and NBT (Figure 1D,E). The top 20 dysregulated circRNAs are listed in **Table 2**  The top 20 differentially expressed circRNAsATMFGFR1C3ARHGAP10MAN2A1PTPRTLUZP2UBQLN1AKT3AGKRP11-37B2.1FCHSD2LIFRBAI3CIRBPFNDC3BATRNL1KCNN2SLC8A1
Genes (18): ADGRB3 AGK AKT3 ARHGAP10 ATM ATRNL1 C3 CIRBP FCHSD2 FGFR1 FNDC3B KCNN2 LIFR LUZP2 MAN2A1 PTPRT SLC8A1 UBQLN1
